Paper: PMC8045949
Source: Rummagene, which extracts columns of genes from supplementary tables. Genes are given as human symbols even where the study used another organism, and not in the table's order.

Column: ACEL-20-e13337-s001.xlsx-Fig5C-Unnamed_3
Caption: Source Data S1  Click here for additional data file
Genes (11): RELA, REL, IL6R, IL1B, MYC, IGF1R, PTEN, IL1A, IL6, TP53, CDKN1A

Column: ACEL-20-e13337-s001.xlsx-FigS3B-Unnamed_1
Caption: Source Data S1  Click here for additional data file
Genes (44): AKT3, SOCS2, IGF1R, IRS4, PIK3CD, COL4A4, COL4A5, AKT1, COL6A2, PDGFRB, COL9A2, IGF2, PDGFC, PDGFB, IGF1, PIK3R1, COL4A1, COL6A3, COL4A2, COL4A6, SOCS4, AKT2, COL1A2, PIK3AP1, PIK3CA, COL6A6, PIK3CB, INSR, COL4A3, SOCS3, PIK3R5, SOCS1, IRS1, IRS2, COL9A3, PIK3R3, PIK3R6, PDGFRA, COL6A5, COL6A1, PIK3CG, PDGFA, COL9A1, PDGFD

Column: ACEL-20-e13337-s001.xlsx-FigS3B-Unnamed_2
Caption: Source Data S1  Click here for additional data file
Genes (43): COL6A1, COL9A1, IRS4, COL4A6, COL4A2, COL6A2, COL6A6, COL6A3, PDGFD, IGF1R, SOCS4, PIK3CB, PIK3R5, AKT2, PDGFB, INSR, PIK3R1, COL4A5, SOCS1, PIK3CG, PDGFA, COL9A2, AKT3, AKT1, COL4A3, IRS2, COL6A5, PIK3R3, COL1A1, PIK3AP1, IGF1, SOCS3, COL4A1, PDGFC, PDGFRA, IRS1, PIK3CA, COL9A3, PDGFRB, PIK3R2, IGF2, PIK3CD, COL1A2
